Paper: PMC12685106
Source: Rummagene, which extracts columns of genes from supplementary tables. Genes are given as human symbols even where the study used another organism, and not in the table's order.

Column: pnas.202522839.nxml-Table_3-Gene_name
Genes (19): IGF1R, JUN, MAPK8, PTPN11, BCL2A1, PRKCA, EIF4EBP1, ELK1, MYC, MAPK3, ETS1, CTNNB1, EGFR, MAPT, MTOR, MKNK1, PLCG2, PAK1, CREB1
